Source: Rummagene, which extracts columns of genes from supplementary tables. Genes are given as human symbols even where the study used another organism, and not in the table's order.

Genes (265): ABCD1 ABLIM3 ACTN1 ACTRT1 ACVR1 ADARB2 ADGRG2 AFF3 AFMID AIM2 AK4 ANXA1 APOC2 ARF1 ARHGEF25 ARHGEF7 ATIC ATP5F1A ATP6V0C BCL11B BEX1 BID BIRC6 BLOC1S3 BMAL1 BMPR2 BNIP3 BUB3 C5AR2 CAT CC2D1A CCK CCL7 CCND2 CD164 CD276 CDK18 CDK2AP2 CDK9 CDX2 CELSR3 CENPT CHAC1 CHCHD10 CHRNB2 CHST15 CIMAP1B CLDN3 CLEC3B CLEC4D CNP COL11A1 COL4A5 CPEB4 CREBBP CRYBG3 CSNK2A1 CYP1B1 CYP21A2 CYSTM1 D2HGDH DAD1 DAZAP2 DEAF1 DEFA1 DIO3 DMD DMTN DSCAM EAF2 EBP EFHD1 EGF ESRP1 ETV6 EXOSC4 FAM216A FBXO8 FDXR FLRT3 FLT3 FLT3LG FRAT2 GAGE4 GCG GDF2 GJA1 GNA15 GNLY GNRH1 GNRH2 GOLGA4 GPAM HMCES HNF1B HOXA7 HSPB8 ICAM1 IFNA10 IFNGR1 IKZF3 IL18 IL21 IL23A IRX5 ITPKB JPH1 KCNH2 KCNMB3 KCNQ3 KLF7 KLHL17 KLHL25 KRT74 LAMTOR2 LMO2 LRP8 LTA4H LY9 LYVE1 LZTS1 MALL MAPKAPK3 MAPRE3 MBOAT2 MCAM MEAK7 MEF2A MEGF9 MID1 MMP13 MMP26 MMP28 MPC2 MRPL16 MRPS27 MRPS30 MSTN MTM1 MYL1 NAA25 NDUFV3 NEK7 NFKBIA NHLH2 NIP7 NPTX2 OR3A3 PAG1 PCDH7 PCDHA3 PDGFC PELI1 PGCKA1 PHYHIP PIK3R1 PLAC8 PLAT POM121 PPARGC1B PPM1A PPP1R14A PPP1R9B PPP3CA PREB PRXL2A PYCARD R3HDM2 RAB11FIP4 RAB11FIP5 RAB1A RAD21 RBM22 RBM26 RBM3 RBMY1B RBP4 REL RETREG1 RHOBTB3 RINT1 RNF180 RNF4 RPL22 RPL28 RPS21 RPTN RUNX1T1 S100A10 SDC4 SEH1L SELENBP1 SERPINB9 SERPINF2 SH2B2 SHISA2 SHPK SIDT1 SLAMF6 SLC12A4 SLC15A3 SLC16A14 SLC1A4 SLC24A3 SLC24A4 SLC25A20 SLC26A3 SLC38A1 SLC39A13 SLC43A1 SLITRK4 SNCA SNN SNRPE SOCS5 SOCS6 SORL1 SPART SPATS2L SPDL1 SRP19 SRPX SSX2IP STAT5B STAT6 STK11 STOML2 STX12 SYS1 TAC1 TCIM TGFBR3 THAP5 TMEM106C TMEM121B TMEM40 TMEM47 TNFRSF10C TNK2 TPPP3 TPSG1 TRIB1 TRIM15 TRIM34 TRIM5 TRIM9 TRPC6 TRPC7 TTL TUBA1C TUBGCP3 UBR5 UQCRC1 UTRN VEGFD VIT WASL WNK3 WNT16 WWTR1 XPO1 YIPF6 YWHAB ZFPM2 ZP3
Column: EMS117977-supplement-Supplementary_Data2.xlsx-6235_preselected_GeneSets-Unnamed_328
Caption: run the final BubbleMap analysis, we used a total of 24 selected gene sets (**Supplementary Data 2**)

Genes (265): ABCG1 ABL1 ACR ACSL3 ACSL5 ADM AICDA AKAP1 AKR1C1 ALOX12B AMMECR1L ANLN ANXA4 ANXA5 AP1B1 APBB2 APOBEC3A AQP3 ARG1 ARRB1 ATOSB ATP2B2 ATP5PB ATP5PF ATP6V1C1 AVP B3GNT3 BACE1 BAZ2B BCL11A BCOR BID BMP4 BNIP3L BTG1 BZW2 C1QBP CACNA1G CACNA1S CALM3 CASP3 CASQ2 CCL11 CCR10 CCT5 CD3E CD68 CD74 CDK11B CDKN2D CEP290 CERT1 CHIC1 CHN2 CITED2 CLEC4E CLIP1 CLPTM1 CMC1 CNN3 COG6 COQ10B CR1 CRAMP1 CTF1 CYB561A3 CYP11A1 CYP11B1 CYTIP DAB2 DDX21 DHX36 DLX2 DNM2 EDNRA EGLN3 EIF2AK2 EMP1 EQTN ETHE1 FAM168B FFAR2 FGF17 FOXD1 FRMD5 FST GABARAP GABRA3 GABRA6 GJB6 GNAI1 GNRHR GPR155 GPRIN3 GPX1 GRINA H3C10 HCRT HDDC2 HJV HLA-A HLA-DQA1 HMGCS2 HNRNPF HOXC4 HPCAL1 HS3ST4 HTRA3 IHH IL10 IL1B IL33R INS INTS8 IQGAP3 ITPR1 IVD IWS1 KCNA1 KCNE3 KCNK18 KIF20B KLF2 LGALS1 LILRB2 LIMK1 LMO2 LPAR2 LRMDA LSM11 MAFB MAN2B2 MAP3K7 MARCHF9 MBD5 MED13L MED24 MELK MIF MMP3 MRC1 MRPL34 MSI2 MTREX MYLK3 MYO10 NCF2 NDEL1 NDUFS1 NEO1 NEUROD4 NLGN1 NOL11 NOL3 NPY2R NR3C2 ODC1 OR6A2 OXSR1 OXTR PCBP4 PCDHA7 PCDHGA11 PDCD2 PDLIM5 PFKP PGLS PIK3R2 PLD2 PLGRKT PNMA2 POLR2I POSTN POU2F3 PPP2R2A PRDX6 PRSS23 PRUNE2 PSD3 PSD4 PSMB3 PSMB4 PSMD9 PTGIR PTGR3 PTHLH PTPN22 RAB31 RAI14 RHBDD3 RND2 RPL13A RPL28 RPL9 RPS27 RPS3A RPS6KA5 SAR1A SASH1 SAT1 SCGB1A1 SERINC3 SFXN2 SGMS1 SH3BP5 SLC25A13 SLC25A32 SLC25A43 SLC4A11 SLC6A14 SLC9A1 SLITRK3 SMG7 SMPDL3A SNRNP25 SOCS1 SON SOX10 SPIB SPP1 SPTA1 SRP19 SRSF3 SSX3 STX5 SYPL1 SYT1 SYT3 SYT7 TAC4 TACR2 TAPBPL TCF7 TESC TGFA TLR3 TMEM131L TNFAIP3 TNFRSF21 TOX TPM4 TPRG1L TRIB2 TRIM15 TRIM5 TRIM72 TRIO TRRAP TUBA1C TUBB2B UBD UBE2I UBE2Q1 UBR5 URI1 VPS4B WASF2 WBP4 WDR7 WNT2 WNT3A XIAP YPEL3 ZFP91 ZYX
Column: EMS117977-supplement-Supplementary_Data2.xlsx-6235_preselected_GeneSets-Unnamed_329
Caption: run the final BubbleMap analysis, we used a total of 24 selected gene sets (**Supplementary Data 2**)

Genes (261): ACOT13 ACOX2 ACR ACYP1 ADAMTS17 ADGRF5 ADGRG3 ADPRM AIM2 AKAP7 AKTIP ALDH7A1 ALDH9A1 ANKRD28 ANP32A AP2B1 APOE AQP1 ARL2BP ARPC3 ARRDC3 ASPNAT ATM ATP5F1B ATP5F1C ATXN10 BAZ2A BCLAF3 C6orf132 C8B CACNB1 CARF CBARP CBLB CCL21 CCL22 CCL26 CCR10 CD3D CD80 CD93 CEBPG CENPK CEP63 CHUK CLCN3 CLEC4F CLEC7A CLOCK COL28A1 COL9A1 COX7B CRISPLD2 CRNKL1 CTNNA2 CTSG CXCL10 CXCL2 CXCR2 CYBA CYP27A1 DDX17 DGKA DLX1 DMRTA1 DRC5 DUSP1 DYNLL2 ELK1 EMD EN2 EPHA2 ERCC3 ESRP1 ETV1 F2RL2 FAM131A FASTK FEZ1 FRAS1 FSCN1 GABRQ GAS6 GLRX GNAI1 GNB4 GOLPH3 GRAMD4 GRK3 GRSF1 H2AZ1 HIVEP2 HMMR ICOS ID1 IDH3G IFIT1 IGF1R IL18R1 IL4I1 IL4R IMPA2 IMPACT IRX6 ITGB2 ITGB3 ITPR1 ITPR2 IZUMO4 JADE1 KCNC4 KCNK1 KCNN3 KCNQ3 KIFC2 KIR2DS4 KPNA5 KRTAP20-2 LAPTM5 LCP2 LHX8 LMO2 LOXL1 LRR1 LRRC42 MAS1 ME3 MED12 MET MGST1 MKRN1 MMP7 MMRN1 MPLKIP MRPL35 MSN MT1E MYBBP1A MYO1A MYOF NCK2 NDEL1 NEO1 NFATC2 NHLH1 NMNAT3 NOP56 NSMCE1 NUDT21 NUP58 OGG1 OPN3 OPRD1 OR52J3 P4HA2 PAQR8 PARS2 PCBP2 PDPN PFN4 PGK1 PGLYRP3 PIN4 PITPNA PITPNB PLA2R1 PLAU PLCG2 PLD4 PLN PPARD PPM1B PPP1CB PPP1R15A PPP2R5C PPP3CA PRDM10 PRELID3A PSIP1 PSMD3 PTK2 PTK2B PTPRO PXDN QPCT RAC1 RBCK1 RBM5 RBM8A RGS14 RHOJ RIPOR3 RPL10A RPL15 RPRD2 RPS11 RRAGA RSPH6A RTN4R SBNO1 SCGB1D4 SERPINB9 SERPINF1 SFXN3 SGK1 SGK3 SHC1 SIRT1 SIRT2 SLAIN2 SLC12A7 SLC15A4 SLC26A7 SLC27A6 SLC46A1 SLC4A7 SLC9A3 SLFN12 SNRPD3 SORBS3 SOX13 SP1 SPAG5 SPART SPEG SPPL2C SRC SRD5A1 SRSF2 SST ST6GALNAC5 STARD13 STAT3 STATH SURF1 SYT17 TAC3 TAP1 TAP2 TBC1D14 TOM1 TPH1 TPST1 TRIB2 TRPC3 TRPM4 TSPAN7 TYMP UCP1 UQCC3 UQCRQ USH1C UTP23 VAV3 VPS45 VSTM2L WNT2B WNT4 YBX3 ZMAT2 ZNF322
Column: EMS117977-supplement-Supplementary_Data2.xlsx-6235_preselected_GeneSets-Unnamed_330
Caption: run the final BubbleMap analysis, we used a total of 24 selected gene sets (**Supplementary Data 2**)

Genes (261): ABCB8 ACAA2 ADAMTSL2 AGBL4 AKAP1 ALDH6A1 ALG13 ANO6 AP1M2 AP2A1 APOE ARFIP2 ARPP19 ASTN1 ATAD3A ATP1B4 ATP5MJ ATP6AP1 ATP8A2 AXL B4GALNT4 B4GALT5 B4GALT6 BAZ1A BEX2 BFSP2 CAB39 CACNB2 CACNB4 CAPZB CARMIL2 CASQ2 CCL1 CCR7 CCSER2 CD28 CD81 CDCP1 CDK6 CDKN1B CDS1 CEP55 CEP70 CHORDC1 CLDN10 CLEC4G CLPX CNGA3 COPS3 COX17 CPEB4 CRADD CSE1L CSNK1D CXCL2 DAB2IP DCP2 DDR2 DDX1 DDX28 DNAJA1 DOCK6 DPP7 DPT DSC2 DSG3 DYNLT1 EBF4 ECM1 EDA EHD2 EIF5 EPB41L2 ERGIC1 F2R FAM76B FAM78A FBXL5 FCHO2 FGFR4 FHIP1B FLRT2 FNBP1L FOLR1 FOXP1 FTMT FUT7 FXYD6 FYN GABRE GADD45G GCH1 GDAP2 GDI1 GIMAP5 GLUL GNG12 GNG3 GPT GRIPAP1 HIC2 HLA-DPA1 HLA-DQB1 HLA-DRB4 HLA-E HSPA12A HTRA2 IDH3B IFNAR1 IGSF22 IPO5 IRAK2 IRF2BP2 ISG20 ITGB8 ITPK1 KCNIP4 KCNQ4 KCTD5 KHDRBS3 KIF15 KLF2 KPNA2 KRT23 LAMB2 LAT2 LGALS1 LGALS3BP LTBP3 MARCHF2 METTL25B MKX MLLT6 MMADHC MMP8 MPZL2 MSN MTCL1 MUL1 MYO18A MYO6 NCOA4 NFKBIA NIPAL1 NLRP3 NPDC1 NR3C2 NUP153 NUP210 NUP98 NXT2 ODC1 OR51B5 OR6C70 P2RX1 PARPBP PCDH8 PCDHA8 PDPN PDZD7 PEMT PEX13 PHB2 PICALM PLA2G2D PLA2G4A PLOD2 POLR3A POU3F4 PPM1B PPP1R14B PPP1R2 PRELP PRKG2 PRRG1 PTGS1 PTK2B PTPN3 PTPRR PTTG1 PYDC1 RAG2 RBM22 RCN2 RFESD RFTN1 RIPK2 RNF130 RNF19B RNF7 RPL27A RPS19 RPS2 RRS1 RYBP SC5D SEMA3G SEMA4C SEMA6A SERPINA3 SERPINE1 SETD6 SIPA1L3 SLC16A2 SLC17A6 SLC22A17 SLC25A1 SLC39A9 SLC7A6 SLC9A1 SMAD7 SNTN SOCS6 SP2 SPACA1 SPARC SPECC1 SPTBN1 SPTBN2 SRP72 ST6GALNAC2 STAB2 STAT3 STAT5B STK4 STRA6 SULF2 TAC4 TACR1 TARDBP TGOLN2 THAP11 TIMM10 TIMM21 TLR3 TLR6 TMBIM6 TMED10 TMEM192 TMEM223 TMEM50B TNF TNNI1 TPD52L1 TPD52L2 TPM4 TRAK1 TRIM16 TRPM4 TSC1 TXNDC16 UQCRB VRK3 VSIG4 WLS WNK1 WNT3 WT1 XPNPEP3 ZBTB24 ZDHHC13
Column: EMS117977-supplement-Supplementary_Data2.xlsx-6235_preselected_GeneSets-Unnamed_331
Caption: run the final BubbleMap analysis, we used a total of 24 selected gene sets (**Supplementary Data 2**)

Genes (265): ABCG1 ACVR2A AGO2 AMBN AP1S2 AP3D1 APOE AQP1 AQP7 ASPNAT ATG5 ATP4B ATP5F1C ATP5MC2 ATP5MJ ATP6V0B B9D2 BCR BECN1 BMPR1B BNIP3 C19orf53 CACNB3 CADM1 CAMK2N1 CAPZA1 CARTPT CASP1 CCDC91 CCL16 CCNC CCR3 CD38 CD55 CD58 CDC37L1 CDC50A CFP CHD2 CKB CLCN3 CLEC3B CLEC4M CLTRN CMPK2 CNIH2 COL5A1 CPQ CRNKL1 CTSL CUL3 CUX1 CXCL3 CYBC1 DENND5A DNAI3 DNAJC3 DPYSL3 DSPP DUSP6 DUSP7 EFEMP1 EIF1AX EMG1 ENTR1 EXOC3L1 FARS2 FAT3 FCRL5 FIBP FIGN FOXD3 FOXP3 FUCA1 FXYD2 FYN G6PC2 GGA1 GNAS GP5 GPM6A GRAP2 GSN H2AZ2 HACL2 HAMP HHEX HIRA HLA-DRB5 HMGA1 HPS6 IFIT2 IFNA17 IGF1R IGLL5 IGSF10 IL10 IL17B IL36R IL4 IMMP1L IRX5 ITGA2 ITGB1 ITM2C ITSN1 IWS1 JAK2 KCNAB1 KIAA1217 KIF21A KIRREL2 KLK5 LEPR LPGAT1 LRRC15 LRRC40 LTF MACROH2A1 MAFF MALT1 MAP2K1 MAPK6 MDM2 MED13 MMP9 MR1 MRAS MRPL11 MRPS15 MSI2 MSRB1 MSTN MT3 MTFP1 MX1 MYOCD NAA20 NBL1 NDUFC1 NEK6 NETO1 NFE2L3 NFYB NHERF1 NICN1 NME5 NPY2R NUCLEOLIN NUP62 OAT OPN4 OR10AG1 OR4L1 OTP P2RX7 PACS1 PAPOLA PCDHA4 PCDHA9 PCK2 PDCD10 PDGFB PDGFRA PDHA1 PGC PGM3 PIK3IP1 PLA2G10 PLEKHF1 PLS3 POLD1 PPM1F PPP1R13B PRELID1 PRKAA2 PRSS23 PSAP PSME3 PTEN PTPN1 PTPN12 PYGM RAB25 RAB35 RAB3GAP2 RAD54L RASGRP2 RBM10 RBM38 RCAN1 RCAN2 RCOR3 RD3 RDX RIDA RNASE7 RNF31 RPL7A RPS29 RPS6KA5 RSF1 S100A10 SEMA3F SEMG2 SERPINB11 SFRP2 SGPL1 SH3YL1 SIAH3 SKA3 SLC22A4 SLC25A28 SLC28A1 SLC38A2 SLC6A2 SLCO3A1 SLK SMDT1 SMPD1 SNURF SNX5 SOD2 SORBS2 SRRM4 STK32B SUOX SUPT16H SYN3 SYNGR3 TAC4 TACR3 TAGLN2 TAOK3 TBC1D21 TBCCD1 TBX6 TERT TFRC THBS1 THNSL1 TLR3 TLR7 TMEM182 TMEM203 TMEM243 TMEM51 TMEM79 TMPRSS6 TNKS2 TOMM22 TOP3A TPM3 TSPO UBE2C UQCRC2 VILL VIM WNT3A XPNPEP1 YES1 YWHAG ZBTB33 ZNF524 ZRANB1
Column: EMS117977-supplement-Supplementary_Data2.xlsx-6235_preselected_GeneSets-Unnamed_332
Caption: run the final BubbleMap analysis, we used a total of 24 selected gene sets (**Supplementary Data 2**)

Genes (254): ABCA7 ABCD3 ACE2 ACSBG1 ACVR1 AGTRAP ALKBH2 ANLN ANXA2 APOC2 ARHGAP8 ASCC3 ATP5F1D BDKRB2 BIRC3 BMP7 BRD3 CACNB4 CALML4 CAV2 CAV3 CCAR2 CCDC9B CCL21 CCL28 CCL3 CCT3 CD14 CD74 CDK13 CDKAL1 CEMIP CFTR CHD4 CHERP CHRNA7 CIB1 CLCN4 CLEC4C CLEC5A CNTF COL19A1 COQ5 CRLF3 CYFIP2 CYLD CYP20A1 CYSRT1 DDX39B DHRS2 DLC1 DMD DRC8 DTL DUSP9 DUX4 DVL1 DVL2 DYNC1I1 EFNA2 EIF2AK2 ELMOD2 EN1 ENDOD1 EPB41L5 EPHA3 ERLIN2 ETV5 EXOSC4 FAM3B FAS FDXR FEZF2 FMO1 FOXP1 GADD45G GALM GGTA1 GLUD1 GPAT2 GPC3 GRK3 GRK6 HELQ HEY2 HNRNPL HPCA HS3ST5 HSPD1 ICAM3 ID2 IFI27 IFNA21 IKBKB IRAK2 IRF2 ITGA2 IVNS1ABP KALRN KAT7 KAZN KCNE2 KCNH3 KCNJ10 KIF11 KLHL23 KLK13 KRT1 LAMB1 LAMTOR1 LAMTOR4 LEP LETM2 LMO1 LPAR2 LRRK1 MAEA MAP3K8 MAP4K4 MAPK3 MED28 MIIP MMP1 MOSPD1 MRPL18 MRPL34 MRPS18B MSX2 MTHFR MTIF3 MYLK3 MYOZ2 NBR1 NCAM1 NDEL1 NDUFB7 NDUFS1 NECAP2 NEK3 NEK9 NGLY1 NKX2-2 NLK NR3C2 NRP1 NSD2 NSG1 NXN OAZ1 OBSCN ONECUT1 OPTN OR5J2 PAPOLA PAPPA PARP4 PAWR PAX2 PCBP2 PCDHA2 PCDHA5 PCDHB1 PDGFB PDXP PHLDB2 PINK1 PLA2G7 PLCZ1 PLTP PNP POFUT3 PON1 PPAN PPID PPM1F PPP2R1A PPP2R5B PPP3CA PRKCZ PRORP PSMC2 PSMD7 PSORS1C1 PTPN22 PTPN6 PTX3 PXYLP1 RAC2 RAD51C RBM39 RCSD1 RECK REG3G REX1BD RFC3 RIDA RNF115 RNFT2 RPL23 RPS17 RPS3A RPS6KA5 RRAD RRM2 RUFY3 RUNDC3A SCN2A SEC62 SECISBP2 SEMA3F SEMA7A SFRP1 SHH SLC26A6 SNX2 SOSTDC1 SOX2 SP4 SPNS2 SPRTN SRSF1 STAM2 STC1 STEAP2 SYT8 TBC1D9B TBL1X TBXA2R TH TIMM17B TMED3 TNFRSF9 TNNT1 TNR TPCN1 TPM2 TRIB1 TSC22D3 TUFT1 TXLNA UBA52 UBE2D1 UBR2 VEGFD VPS35 WDR11 WLS WNT4 WRAP53 XBP1 ZBTB2 ZFP36L1 ZG16 ZNF385A
Column: EMS117977-supplement-Supplementary_Data2.xlsx-6235_preselected_GeneSets-Unnamed_333
Caption: run the final BubbleMap analysis, we used a total of 24 selected gene sets (**Supplementary Data 2**)

Genes (262): A2M ABAT ABCD3 ACE ACSL4 ACTN2 ACVRL1 ADAM17 ADAMTS12 ADCY9 ADGRB3 AFF4 AP1B1 AP2M1 AP3M1 APBB3 APOD APOO AQP1 AQP6 ARHGEF3 ARID5B ASIC1 ATP2A3 ATRX AURKC BAG1 BAK1 BATF3 BCKDHB BCL9 BEX3 BLOC1S1 BLTP1 BST1 BYSL C3 CALCA CAMK4 CAP1 CASD1 CBR1 CCDC91 CCN2 CCNL1 CD19 CDT1 CHD6 CHMP1B CIMIP6 CKAP5 CLCN5 CLDN20 CLEC6A CMTM3 CNEP1R1 CNTNAP2 COA1 COQ8B CORO6 CRB3 CSNK2B CST7 CTSH CYB5R2 CYB5R5 CYP17A1 CYP26B1 CYP2S1 CYP4F3 CYP4X1 DDX6 DGUOK DHFR DHRS1 DNM2 DPY19L1 EDEM2 ELANE EML2 ENTPD1 ERBIN ETV3 FARSA FCN1 FILIP1 FKBP2 FNBP1L FNDC3B FOXP1 FOXP2 GAL3ST1 GATM GCKR GIMAP5 GIPC1 GIT2 GJB6 GNRH1 GPC3 GPNMB GPR4 GPRC5A GRB7 GRHL3 GRM7 GZMB H2BC21 HAPSTR1 HAS2 HAVCR2 HCK HLA-DQA1 HLA-E HNRNPA2B1 HPGD HRH1 HVCN1 HYAL2 IDI1 IFI16 IFI44 IFITM1 IGSF10 IKBKG IL1A IL1B IL21 IQUB IRF4 JAM2 JPH1 JRKL KDR KLF4 KLF5 KLHL4 KRT1 LAG3 LCLAT1 LGALS3 LRP8 LSR LUZP1 MAP3K11 MAP3K7 MDC1 MDH1 MEX3D MKRN1 MLYCD MPPED2 MRPL20 MRPL23 MRPL34 MYCN NAALADL1 NCOA7 NDUFB3 NFE2L1 NMI NNMT NREP NUAK2 NUMB NYX OGFOD1 OR2L2 OR6F1 OR8U9 OSM PACS1 PACSIN2 PARD3 PCDHB10 PDLIM1 PGLS PHLDA2 PIPOX PKD1 PKD2 PLAGL2 PLK2 PLXDC1 PNMA3 PPP5C PRDX4 PRL PRUNE1 PSMB2 PTK2B PTPN7 R3HDM2 RAB9B RAC1 RANBP3 RBM12 RBP1 RBPMS RETN RHOC RPS6 RPS8 RSAD2 RSPO1 SASH3 SCD SCNM1 SCNN1G SERPINB1 SERPINH1 SGK1 SH3BGRL2 SH3PXD2A SINHCAF SIRT4 SKIDA1 SLC11A2 SLC26A9 SLC39A6 SLC4A10 SLC60A2 SNCA SNX33 SOCS7 SOX3 SOX4 SOX5 SP3 SP4 SPTAN1 ST3GAL1 ST8SIA4 STK40 STX5 STX6 SUOX TBCB TGFBR1 TGOLN2 TIMP2 TM7SF2 TMEM229B TMEM59 TNFRSF10B TPM4 TSPO U2AF1 UBE2D2 UPK1B VAMP2 VAMP5 VAV1 VIP VPS33B VPS37A WDR77 WNT5A WNT7B WWP1 XPNPEP1 ZKSCAN5
Column: EMS117977-supplement-Supplementary_Data2.xlsx-6235_preselected_GeneSets-Unnamed_334
Caption: run the final BubbleMap analysis, we used a total of 24 selected gene sets (**Supplementary Data 2**)

Genes (261): ABHD14A ABLIM3 ACADSB ACSF2 ACTL6A ADAMTS4 ADD2 ADRA2C ADSL AHCY AIM2 AK3 ALDH3B2 ALPK1 ANK3 ANKHD1 ANXA8 APLP2 APOLD1 ARHGAP44 ARPC3 ATG2A ATP5F1D ATP5PD ATP6V0E1 AVP BAIAP2L1 BCL2L11 BCL6 BIRC6 BRINP3 C1RL C3AR1 CAB39 CACUL1 CADM1 CAND2 CAPZA1 CASP1 CBX5 CCKBR CCN4 CD80 CEP72 CFAP251 CFTR CHCHD10 CHD2 CHN1 CLEC2B CLEC3B CLEC7A COA7 COL6A3 COL8A1 COX7A2 COX7B CPEB3 CREB5 CSTF1 CTDSP2 CTSG CTSS DAB1 DCPS DDX3X DDX5 DGKE DMD DNAJC11 DOK4 DRD2 DUT ECE2 ECI1 EDA EFS EIF3E ERLIN2 EXO1 EXOSC5 FAHD1 FANCL FFAR2 FIS1 FRMD4A GABRB2 GABRR3 GALM GATAD2A GBE1 GFI1 GFPT1 GGH GJA1 GJA5 GNG13 GPLD1 GPR174 GPRC5C GRN GYPC GYS2 HDC HHEX HLA-C HLA-E HLA-G HM13 HSPA2 HTRA1 IFNG IFNL2 IGF1 IL2RA JAG2 KAT2B KCTD6 KDF1 KIF3B KIFAP3 KLK1 KYNU LAMP1 LHX1 LIN28A LIN7B MAFB MAGI1 MAP2K4 MAP2K7 MAPK8IP3 MAST1 MCAM MEA1 MEOX2 MGAT2 MID1 MIPEP MRPL12 MRPL34 MRPS6 MS4A8 MSX2 MT2A MT3 MTFR2 MYH2 MYL9 NDC1 NDP NEDD4 NFKB1 NHERF2 NHLH2 NR3C1 NRIP1 OAF OGFOD2 OPHN1 OR2J3 P2RY11 PAX2 PCDHGB5 PDGFRB PGK1 PHF21B PIK3IP1 PIK3R5 PLAG1 PLEKHF2 PLEKHH3 PLIN1 PLXDC2 PNRC1 PPP1R10 PSME3 PTCD2 PTN PXDC1 RAB3A RAB5A RAB7A RAP2B RASGEF1B RASSF5 RBMS1 REG3G RHBDF1 RNASEL RNPEP RPL18A RPL21 S100A10 S100A11 SAP18 SCGB1A1 SCGB3A2 SCNN1A SDHB SDR9C7 SEC22B SEH1L SEMA6A SERPINE2 SERPINF1 SGTA SHANK1 SIDT1 SIRT1 SKA2 SLAMF1 SLC11A1 SLC12A1 SLC12A6 SLC29A3 SLC38A6 SLC39A10 SLC39A9 SLC9A1 SMPD3 SOX4 SP4 SPC24 SPRY1 SSH3 STC1 STEAP2 STIL STMN3 STXBP1 SUCO TACR2 TBL1XR1 TFAM TFAP2B THBS1 THRB TIMM13 TIMM9 TM2D1 TMED5 TMSB4X TMX2 TNFSF13B TNFSF14 TNPO3 TRIM14 TRPC4 TTC29 TUBA3D UBE2O UCP1 UPP1 VAMP3 WDR83OS WNT5B XCR1 ZDHHC17 ZNF615 ZSCAN5A
Column: EMS117977-supplement-Supplementary_Data2.xlsx-6235_preselected_GeneSets-Unnamed_335
Caption: run the final BubbleMap analysis, we used a total of 24 selected gene sets (**Supplementary Data 2**)

Genes (264): A1CF AAMP ABHD5 ABL2 ACADS ACAT2 ACTG1 ACTR10 ADD1 AHCYL1 AKAP6 ALOX15 ANGPTL1 ANGPTL4 ANK3 ANXA5 ATF4 ATG2B ATP10B ATP1B1 ATP2B2 ATP5MJ BCKDHA BECN1 BEST2 BIRC6 BMERB1 C11orf87 C19orf12 C22orf39 C3AR1 C6orf47 CAPRIN2 CARMIL3 CCDC9 CCL2 CCL3 CCNB2 CD300LB CD55 CDCA8 CDH13 CDH2 CDX2 CERS4 CFL2 CHERP CHN2 CHRFAM7A CIDEB CITED2 CKMT1B CLCN1 CLDN7 CLEC9A COL6A1 COX17 COX7C CRNKL1 CSN3 CUEDC1 CXCR4 CYP27A1 CYP4A11 DEFB1 DHX15 DHX16 DIABLO DLL4 DNAJC1 DSCAM DSCAML1 DUSP18 DUSP5 ECH1 EDA2R EFNA2 EIF1AY ELK3 EPHA2 ERLIN1 EVPL F11R F3 FBXW11 FCER1G FILIP1L FZD2 FZD7 GABRB1 GCHFR GDI2 GGA3 GGT1 GLOD4 GLUL GPR20 GPRC5D GRB7 GRID2 GSPT2 GTF3C3 H3C6 H4C12 HAPSTR1 HCN1 HEBP1 HEXB HLA-DMB HOXA1 HP HSPA8 HSPG2 IBTK ID4 IFIT2 IFNA4 IFNE IGF2BP3 IL17A ILF3 ING1 ITGB4 ITGB7 KANK2 KCNF1 KCNH2 KCNK7 KIF18A KIR3DL1 KLF9 KMT2A LAMTOR1 LETMD1 LGALS3BP LIG4 LMAN2 LMOD1 LRRC8A LST1 LTBP3 LYAR MAP2K4 MAP2K6 MAP3K13 MARCHF2 MARCKSL1 MATN1 MELTF MFGE8 MICA MNT MPV17L MRPS33 MUC1 MX1 MYH14 NAV1 NCOA6 NDUFB6 NFKB2 NHLH1 NLRP3 NR2F1 NR2F2 NRGN NUP210 OR12D2 OR4C13 OR51V1 ORC4 OTOP2 OXCT1 P2RX4 P4HA1 PABPC5 PAPSS2 PCDHA3 PCSK6 PDGFB PHF21A PIK3CG PIK3R4 PLCG2 PLS1 PLSCR1 PLXNB2 POLR3H POPDC3 POSTN POU3F3 PPP2R1A PRKCI PSMA2 PTGDS PTPRC PTX3 PXK RAB10 RAB27B RABGAP1 RAC1 RALYL RASGEF1A RBM15 RFC5 RNF111 RNF135 RPE RPRM RPS25 RPS6KA1 RPS8 SALL1 SCHIP1 SEC61A1 SEMA4C SEMA6C SERPINA9 SI SIK3 SLC12A4 SLC25A17 SLC39A8 SMPD1 SNCA SNTB2 SON SORL1 SOX4 SPATA2 SPOCK2 SQLE SSBP1 STX4 SYMPK SYN1 TADA3 TBC1D4 TCAP TCOF1 THBD TLR2 TMEM106A TPBG TPRG1L TRH TSHB TSPAN18 TSPAN32 TXLNG UBE2R2 URB1 VEGFC VPS37B VWF WASHC3 WFIKKN2 WNT6 YIPF5 ZBTB7B ZMYM2 ZMYM6 ZYX
Column: EMS117977-supplement-Supplementary_Data2.xlsx-6235_preselected_GeneSets-Unnamed_336
Caption: run the final BubbleMap analysis, we used a total of 24 selected gene sets (**Supplementary Data 2**)

Genes (255): ABR ACTN2 ADAM11 ADGRL3 ADORA2B ADRA2C AFAP1L2 AGO2 AGPAT1 AK9 ALK ANTXR1 AP2A1 APOC3 ARHGEF5 ATF5 ATP23 ATP6V1B2 ATP6V1D BAG3 BCL2 BCL3 BCS1L BDNF BHLHE40 BIK BMP7 BST2 BTN3A1 BTRC C11orf68 C1R CACNG4 CASK CASP3 CBLB CCDC14 CCL4 CCR1 CD28 CD302 CD59 CDS1 CHTF8 CKMT1B CLIP4 CLSTN1 CMC2 COL3A1 COLEC10 CORO1A COX7B2 CPEB4 CREG1 CRELD2 CRIP1 CSK CSMD3 CSNK1A1 CSNK1G3 CTRC DCT DDHD2 DEPDC7 DMD DNAJC19 DPY30 DST DYNLT2B EBNA1BP2 EGR3 EHD1 EIF5B EPHA2 FABP5 FABP7 FAM120C FBXL4 FERMT2 FETUB FIBP FNTB FOXF1 FOXM1 FRMD6 FXYD2 FZD2 GAD1 GATA6 GATM GCSH GEN1 GNAZ GNG3 GPD2 GPR62 GPX1 GRIK2 GRIN2C GSN HCCS HLA-DQB2 HLA-F HNRNPK HOPX HSPH1 ID1 IFIT1 IFNA16 IFT20 IGLL1 IL1RAP IL20RB IL7R INTS6L IRF7 ITCH ITGA7 JUND KAT2A KLF9 KLK10 KLRB1 KMT5B KRT4 KRT75 LDB3 LRRN2 MADCAM1 MAF MAP4K2 MARCHF10 MAVS MBNL2 MCU MEX3B MGAT4A MICALL2 MICB MIER1 MOS MPPED1 MRPL40 MRPL52 MRPS10 MRPS11 MRPS18C MRPS21 MYH10 MYO1A NECTIN1 NIBAN2 NLRP7 NOX1 NPPA NR1H2 NUP50 OAF OR2J2 OR4C12 OSBPL3 P2RY12 P4HA2 PAFAH1B2 PAK2 PAM PAX6 PCDH18 PCDHA1 PCDHA4 PCNX1 PCTP PKD1 PLBD1 PLCG2 PLEK PLEKHH1 PMEPA1 POLR3C PRAG1 PRMT6 PRTN3 PSMA3 PTGER4 PXK PYDC1 RAB25 RAB27B RAB30 RAC2 RASSF2 RCC2 RIMS4 RNASET2 RPF1 RPL23 RPS19 RPS2 RTN3 RTN4 RUBCN S100A12 SCN3A SDC1 SELP SEMA3A SEMA6D SERPINB9 SFTPA1 SLA2 SLC10A7 SLC26A6 SLC2A3 SLC6A12 SMC1A SMCR8 SNAP29 SNRPD1 SNX5 SORL1 SOX15 SOX2 SPATA13 SPIN4 SPOCK2 SPRR2G SSB SST SURF1 TBC1D8B TGM4 TIMM17A TIMM17B TM7SF2 TMEM131L TMF1 TMSB15A TNNI3 TOB1 TRHR TUBB2A UBIAD1 UBQLN2 UGDH UQCR11 VAMP7 VCPKMT VLDLR VRK2 VSX2 VWA5A WNT7A ZCWPW1 ZNF212 ZNF703
Column: EMS117977-supplement-Supplementary_Data2.xlsx-6235_preselected_GeneSets-Unnamed_337
Caption: run the final BubbleMap analysis, we used a total of 24 selected gene sets (**Supplementary Data 2**)

Genes (254): AAAS ABCD3 ABI3BP ABLIM1 ACADM ADCY8 ADCYAP1 AFF1 AK8 ALDH7A1 ALG14 APBA2 APLN APOL2 ARC ARHGAP24 ARHGEF3 ASF1A ATG16L2 ATG4D ATP6V1D ATP6V1H B4GALT4 B4GALT5 BACE2 BATF2 BCL9 BECN1 BMP4 BPGM BST2 BTF3 BTK C1QB C1QBP C4B C5AR1 CACNA1A CAMP CASK CATSPER1 CATSPER3 CCT7 CD36 CLCN3 CNN1 COL28A1 COL3A1 COLEC11 COX14 CRKL CSMD1 CSRP3 CTNNB1 CTSA CX3CR1 CYBA CYP7A1 DCHS1 DCUN1D4 DEFB130A DIO3 DLGAP4 DNAJA1 DNM1L DOCK11 DUSP10 DUSP6 E2F1 EBI3 ECI1 EFEMP1 EIF2AK3 ENPP5 ERCC1 ERG ERRFI1 ETS1 ETS2 ETV1 F5 FAM174A FANCA FAS FGF2 FGFR2 FNDC4 FRAS1 FZD5 GBA1 GJA1 GNAO1 GNS GOLPH3 GPR75 GRB7 GRIN3B GSTA1 GUCY2D H3-4 HLA-C HMBS HPCA HPSE HS3ST3B1 HSD11B2 HSP90AB1 IL2 IPO4 IRF4 ITGB1 ITGBL1 ITPR2 KIT KREMEN1 KRT18 LACRT LAMA5 LAMB1 LAMC2 LARP6 LGALS8 LGALS9 LHX2 LIPA LMBR1L LST1 LY75 MAP2K7 MAP3K11 MAST4 MAX MCAM METTL17 MFAP4 MMP9 MPST MRPS28 MRPS7 MRTFB MSTN MX1 MXRA8 MYH1 MYO7A MYOG NEBL NISCH NLGN3 NLRC5 NLRP10 NPBWR1 NUP54 OMG OR52B4 ORC6 OSCP1 P2RY12 P4HA3 PACS1 PACSIN2 PARD6A PBK PCDHA5 PCIF1 PCTP PDGFA PERP PINK1 PKNOX1 PLSCR1 PNCK POLR3K POLRMT PRDM13 PREX2 PRKCA PRKCB PSAP PSMA2 PSMD14 PYGM RAD51C RAI1 RALGPS2 RASSF2 RBBP4 RBM22 RBMS3 RBSN REEP5 REL RIOK1 RNASE4 RNH1 RPL15 RRAGA SART3 SCARA3 SEC61A1 SEMA3D SERPINB10 SERTAD1 SHCBP1L SIM2 SIRPG SKIC2 SLC17A6 SLC3A1 SLC4A10 SLC9A9 SNRPA1 SNRPC SOX5 SPOPL SPTLC2 SQSTM1 SRSF11 SRSF2 SRSF5 SSH3 ST8SIA2 ST8SIA4 STARD3NL SUSD6 SV2B SYT4 TACC3 TAF6 TESC TGFB2 THRA TIPE3 TLE6 TMEM135 TMPRSS15 TNNC1 TNR TRIL TSG101 TSHB TST TXK TYMS UACA UCHL5 VCAN VLDLR WBP2 WDR35 WIPF3 WNT7B ZNF653 ZNF91
Column: EMS117977-supplement-Supplementary_Data2.xlsx-6235_preselected_GeneSets-Unnamed_338
Caption: run the final BubbleMap analysis, we used a total of 24 selected gene sets (**Supplementary Data 2**)

Genes (251): ADHFE1 AGBL1 AGBL5 AKAP13 ANKRD1 AP2B1 APOC3 AQP6 AREG ARHGAP12 ARID4B ASIC2 ASPA ATP13A4 ATP5PD ATP9B BBS2 BCKDHA BICDL2 BKGD BPY2 BSCL2 C9orf72 CACNA1G CALCOCO1 CANX CASP10 CASR CCL13 CCNDBP1 CD55 CD79B CDH6 CDK18 CFHR2 CHCHD7 CLDN3 CLGN CLIC1 CNGA2 COL10A1 COLEC12 COPZ2 CPE CPEB3 CSF1 CSTB CSTL1 CXCL9 CYP2C9 DCX DDR1 DDX41 DEGS2 DISP3 DNAJC16 DSCC1 EEF1A2 EIF4E2 EIF4ENIF1 EIF5A EMD ERRFI1 FADD FAM32A FASN FBXO9 FDPS FHDC1 FMOD FOXM1 FSCN1 GAB1 GCA GPC5 GRID2 GRINA GRK6 GSTA2 GTSE1 H2BC12L H4C9 HDAC9 HHIPL2 HLA-DRA HMOX2 HPSE HSPA5 HSPB2 HTR1D IBSP IDH3B IL18 IL1R2 ITPR1 JARID2 JAZF1 JUND KCNA1 KCTD12 KIT KLF1 KLHDC7A KLK8 KLRG1 LACC1 LAT2 LHCGR LMOD1 LTBR LXN MAML1 MAPKAPK2 MB MBD5 MED12L MED25 MELTF MIEF1 MITF MKLN1 MMP1 MRPL21 MSTN MTDH NLGN1 NLRC5 NPHP3 NR1D1 NUDCD1 NUFIP2 OPA1 OPRD1 OR51V1 OR5H6 OSTM1 P4HTM PADI3 PARP8 PCDHA1 PDE6A PDK4 PDLIM3 PDP2 PDPK1 PES1 PGM2 PHACTR4 PHLDB2 PIK3R1 PIK3R2 PLPP1 POFUT2 POLR3H PON3 POU3F1 PPARD PPFIA2 PPM1B PPP1R15B PRKCD PRMT5 PROC PSEN1 PSKH1 PSMD2 PSMD4 PSMD7 PTPRM RAB2A RAB7A RABGAP1L RAD51B RALB RAP1GDS1 RBP7 REG3G RIPK2 ROBO1 RPL15 RPS2 RSRP1 S100A11 SAP130 SECTM1 SERPINB1 SKAP1 SKIDA1 SLC12A1 SLC24A4 SLC25A10 SLC25A36 SLC29A3 SLC35B1 SLK SLN SMAD3 SMPD1 SNX5 SOWAHA SOX9 SP5 SPRED2 SSPN STX7 SYNCRIP SYNGR2 SYNM SYTL1 SYTL4 SZT2 TCAF1 TEFM TGFB2 TGM2 TLE5 TM7SF2 TM9SF4 TMEM117 TMEM131L TMEM134 TMEM178A TMEM64 TMEM67 TMEM97 TMOD4 TNFRSF13B TNFSF4 TNPO3 TPRKB TPSAB1 TRAF2 TRAPPC2L TRIM46 TSHR TWF1 TXN UBE2W UBE2Z UGP2 ULK1 USP14 VAMP2 VPS4A WNT8A XCL1 XDH XPO1 YWHAG ZNF638 ZSWIM4
Column: EMS117977-supplement-Supplementary_Data2.xlsx-6235_preselected_GeneSets-Unnamed_339
Caption: run the final BubbleMap analysis, we used a total of 24 selected gene sets (**Supplementary Data 2**)

Genes (253): ABL1 ADCY6 ADGRD1 ADRB3 AKAP12 AKAP8L AMOTL2 ANKH ANKRD28 ANXA4 ARF1 ARID3A ARRB2 ARRDC3 ATG12 ATG4D ATP2A2 ATP5F1D ATP5IF1 ATP6V1G1 ATXN3 B3GLCT BATF BCAT1 BDH1 BLOC1S4 BTRC C19orf12 C5 CA3 CABP7 CALM1 CCL20 CCL3L1 CCT2 CD14 CD28 CD38 CDC7 CDCA7 CDO1 CEBPB CENPF CEP250 CFAP90 CHCHD10 CHD6 CHKB CHM CHRND CIMAP3 CLC CLEC4E CLU CMA1 CNDP2 CNGB1 COL9A3 COX4I2 COX7B2 COXFA4L2 CSDC2 CSF1 CSPG4 CYBA DCAF11 DCT DENND3 DGKA DHRS4L2 DMBT1 DPEP1 DPP4 DSC3 EIF2A EIF5B EPHA1 EPHB1 ERBB4 ESS2 EYS FARP1 FAS FCHO2 FCN1 FOXF1 GAL3ST3 GATA1 GATA3 GC GCNT4 GDF6 GFOD2 GGCT GK GLB1 GRIK3 GRM5 GUCY1A1 HAUS6 HERC1 HIC1 HMGB1 HOXA2 HOXA7 HS6ST2 HSPD1 IDH2 IFT25 IFT81 IL13RA2 IL6 INTS7 IRF3 ITGA3 ITGB4 ITPKA KCNIP2 KCNK13 KIAA1143 KLF10 KLF4 KLK6 KLRC4-KLRK1 LDHAL6A LGALS3BP LGR5 LHX4 LPCAT4 LRIG1 LRRTM1 LYPLA2 LYST MALSU1 MBOAT1 MCAT MECP2 MEFV MIGA2 MLF2 MRPL52 MTRF1 MUTYH MYL5 MYOF NAXD NCOA3 NDEL1 NDUFA6 NDUFB9 NEO1 NETO1 NOX1 OCLN OCRL OR10A6 OR5L2 OR8D1 PABPC1 PAMR1 PCK1 PDPN PENK PES1 PI15 PIK3CD PLCG2 PLEK PML PPFIA3 PPIA PPIF PPP1CC PPP3CB PROS1 PRPF19 PRRX2 PSMB7 PTK2 PTPN12 PTPN23 QDPR RAB30 RAB5A RAF1 RAG1 RAI2 RAPGEF4 RBM39 REEP2 REEP3 REEP6 RIOK3 RIT1 RSPO3 SAE1 SCG2 SEC62 SELL SEMG2 SERINC3 SFRP2 SHISA6 SLC24A4 SLC25A12 SLC25A15 SLC26A2 SLC30A8 SLC35B1 SLC3A1 SLC41A2 SLC6A6 SLC9A3 SNX10 SOCS3 SOX14 SOX8 SPP2 SSH2 STX1A SULF2 SYNGR1 TBC1D4 TFR2 TIMP4 TLN1 TM6SF1 TMEM183A TMEM63B TNFSF14 TNPO1 TOR1AIP2 TRAF6 TRAM1 TRHR TRIB3 TRIL TRPV4 TUBA1B TXNRD2 UBE2E2 UQCC3 UTRN WNT1 WNT8B WWP1 YWHAG YY2 ZBED3 ZBTB41 ZFYVE1 ZNF281 ZP4
Column: EMS117977-supplement-Supplementary_Data2.xlsx-6235_preselected_GeneSets-Unnamed_340
Caption: run the final BubbleMap analysis, we used a total of 24 selected gene sets (**Supplementary Data 2**)

Genes (250): ABCC1 ACTR3C ADARB1 ADGRA3 ALDH3B1 ALOX15 ANKRD50 AP3D1 APOD AQP1 ARSI ATL3 ATP8B1 AURKB B2M BBS9 BDKRB2 C1D C1QTNF3 C5AR1 CA5A CACFD1 CADM2 CALCOCO2 CBLB CCN1 CCN5 CCT2 CD24 CD248 CD40LG CDC45 CDK2AP2 CELSR3 CGAS CIB1 CLEC4E CLIC1 COL12A1 COQ8B CRAT CRELD2 CSPG5 CSRP1 CTSA CX3CR1 DDB1 DEFB136 DNASE1L3 DTNA ECE1 ECH1 EDNRA EFR3B EIF5A ELK3 EML4 EMP2 ERBB3 EVPL F13A1 FAF1 FASTKD2 FGF7 FLNB FLRT3 FOS GAGE1 GALNTL5 GCKR GCSAM GEM GGT1 GLI3 GPBP1 GPX1 GRIA2 GRINA GRM8 GRPEL1 GSTO2 H3C3 HACD3 HDGFL3 HMGB1 HNRNPH1 HNRNPM HOXA2 HOXA4 HSCB HSD3B7 HSPA14 HTT IFNG IFNL3 IFT172 IL1RAP IL2RA IL3 IL33 INHA IRF8 ITGA2B ITGB1BP2 KITLG KLF3 KLK7 KXD1 LARGE1 LBP LDB2 LEMD1 LEO1 LGMN LPL LRFN1 MAFB MAGEC1 MALL MALSU1 MAML3 MAP3K5 MAP3K6 MAPKAPK2 MATN1 MAVS MED10 MLH1 MMACHC MMP15 MPP4 MRPL20 MTHFD1L MTX2 MYH9 NABP1 NAP1L4 NBPF1 NCK1 NDUFV1 NPTN NR4A3 NTHL1 NUPR1 OLIG2 OR51S1 OR8D2 OSCP1 OSR2 P2RX2 PAK3 PAPPA PARVA PDIA3 PDK3 PDK4 PDP1 PDZD2 PEPD PIF1 PITPNA PKNOX1 PLA2G10 PLAGL2 PON2 PPM1H PPP1CC PPP1R12B PPP1R35 PRDM13 PRKACG PRODH PRPS2 PRRT3 PTEN RAB11A RAB3C RAB5A RAB8B RABGEF1 RALBP1 RAP1A RAPGEF3 RAPGEF5 REG3G RRP15 S100A6 SAMHD1 SEC61B SIGMAR1 SKAP1 SKP2 SLC16A6 SLC17A5 SLC24A3 SLC4A1AP SLC4A7 SLC6A1 SLIT3 SMAD4 SNCA SNRNP35 SOD2 SPACA9 SPRY2 SSR4 ST8SIA2 SUCO SULT1B1 TCTA TEP1 TGFB1 TIMP3 TLR6 TLR9 TM4SF1 TMC5 TMEM116 TMSB10 TMSB4Y TOP1 TOX4 TRIB1 TRIM8 TRPS1 TRPV2 TSPAN13 TTC19 TUBB UBA1 UBE2D2 UBE2D3 UBIAD1 UCP2 UNC93B1 UQCRC1 VANGL1 VAT1 VDAC1 VEGFA VRK3 WFDC9 WNT9A XPO4 YBX3 YDJC ZBTB32 ZFP36L1 ZFR ZFY
Column: EMS117977-supplement-Supplementary_Data2.xlsx-6235_preselected_GeneSets-Unnamed_341
Caption: run the final BubbleMap analysis, we used a total of 24 selected gene sets (**Supplementary Data 2**)

Genes (253): ABCA1 ABCF3 ACADVL ADAMTS9 ADGRD1 ADHFE1 AGRN AKR1B15 AKTIP ANGPTL2 ANKRD12 ANO6 ANXA2 AP1G2 AP3M1 APC2 APLP2 ARF3 ARL8B ASCL2 ASS1 ATP11B ATP2B2 ATP6V1B2 BAG2 BARD1 BCAP29 BCL2L11 BCL3 BMP6 BPHL BTBD6 C2CD5 C4B C5AR1 CALHM2 CASP10 CCL17 CCR8 CD180 CD200 CD2AP CD302 CD36 CDC42EP2 CDKN1B CGNL1 CHL1 CHST14 CISH CLCN6 CLIC1 CPS1 CREB1 CRYZL1 CTBP2 CTSK CWC22 CYB561 CYP4A11 DBNL DDX5 DEFA3 DMBT1 DNAJB4 DNAJC13 DOHH DRD2 EGF EIF3G EIF3I ELFN1 EMP2 ERG ETHE1 F2RL1 F8 FAHD1 FAP FBXO34 FBXO7 FGF10 FH FOXP2 FST FTH1 FUT8 FYN GATA2 GDE1 GDF15 GGA2 GNGT2 GPLD1 GRN H2AC14 HBQ1 HCRT HDAC5 HGF HIP1 HNRNPR HOXA3 HSPB8 HSPH1 HTN3 IFITM3 IFNGR2 IGSF9B IL6 ILK ITCH ITGA3 ITGB8 IVL KCNE1 KLF4 KRT12 LDOC1 LGALS9 LINGO1 LPAR6 LSS LTBP4 LXN MADCAM1 MAGEH1 MAP4K3 MAPK1 MAPRE1 MATN4 MBP MCF2L MEGF9 METAP1 MMP20 MOCOS MRC1 MRPS18B MRPS21 MT2A NCF4 NCK2 NFYB NLE1 NNT NOTCH1 NPY2R NUDT8 OGDH OPN1MW2 OR3A3 OR8B4 PAPPA2 PARG PCLAF PDCD10 PDPK1 PEX3 PEX5L PFN2 PGAM1 PGAM2 PGBD1 PHF6 PIK3R1 PKD2 PLAAT5 PLCB1 PLGRKT PLIN2 PLXNA4 PPIE PPM1K PPP1R3C PPT2 PRKAR2B PRKN PRPF19 PSMB10 PSMD8 PTAFR PTHLH PTPN13 PTPRCAP PTPRJ PYGM R3HDM1 RAB1A RAD21 RAMP1 RANBP6 RAP1A RAP1B RARB RASA2 RASGRP1 RBBP7 RBMXL2 RECK REEP1 RNASE4 RNF135 RNF2 RPL18A RRAD RUFY3 SCN1B SELENOT SEPHS2 SERPINH1 SLC25A3 SLC26A3 SLC30A4 SLC7A14 SNU13 SNX29 SNX8 SOCS1 SOX12 SPTBN1 SQSTM1 SRSF9 TBC1D9B TBK1 TBL1XR1 TBX5 TEX15 TGFBRAP1 TGIF2LY TIMM22 TLCD3B TMOD1 TMPO TNFAIP2 TOM1L1 TRIB1 TRIM54 TSC22D1 UBE2H UBE2K UBE4A VAMP2 VANGL1 VASP VAV1 VPS45 WFDC12 WNT9B XDH ZFP36L2 ZFYVE21 ZNF593
Column: EMS117977-supplement-Supplementary_Data2.xlsx-6235_preselected_GeneSets-Unnamed_342
Caption: run the final BubbleMap analysis, we used a total of 24 selected gene sets (**Supplementary Data 2**)

Genes (249): ABAT ABL2 ACP5 ACTA2 ADAMTS5 ADAR ADCY9 ADRA2A AFDN AFF4 AIM2 AKT1 ALDH1A2 ALKBH5 AMMECR1L ANXA10 APRT ARHGAP8 ASL ATP2B1 ATP6V1C1 B3GNT3 BAG1 BBS12 BCL9L BDH2 BIK BIRC5 BMP7 C11orf24 C1GALT1C1 C1QTNF1 CADM2 CALCOCO2 CAMK4 CAPG CASK CASP1 CAST CCDC181 CCDC51 CCL3L3 CD37 CD3G CD46 CD8B CDH17 CDH2 CDH6 CELF2 CFP CHCHD3 CLIC4 COL6A2 COPB2 CPNE3 CRMP1 CRTC1 CTTN CXADR CYP4A11 CYP8B1 DDX1 DDX23 DEFB105A DIP2B DLGAP1 DMRTC1B DMXL1 DNAJC14 DPF3 DPH6 DPP6 EIF5A2 ELFN2 EMD ERBB2 ERH EVI2B EXT1 F10 F2RL1 FAT4 FCRLA FGF14 FHOD3 FOXG1 FZD4 GAS1 GAS6 GFRA2 GHRHR GNB4 GPX7 GRB2 GREM1 GSN GSTO1 GTF2B GUCA2B GYPC H2AC6 HCK HES1 HOOK1 HOXA5 HPS4 HYI IFT81 IL10 IL12RB1 IL6R KCNE4 KCNJ9 KIF2A KLC2 KPNA7 KRT10 KRT13 KXD1 LATS2 LRRC10B LTF MAN1A1 MAP1B MAP2K1 MDM2 MLLT11 MRPL19 MRPL28 MT1X MTHFS MTMR6 MYEF2 MYL9 MYLK NAPA NAXE NDUFV2 NELFCD NFE2L2 NHLRC3 NKX2-5 NKX6-1 NQO2 NR2F1 NRP2 NUCB1 NUMB NUP155 OGT OR9G4 OTUD7B P2RX4 PAFAH1B1 PAK1 PAK2 PC PCSK5 PEX3 PGM3 PI4KB PIK3R6 PLAGL2 PNPLA8 PODNL1 PPA2 PPARGC1A PPP1R15A PPP1R16B PRDX1 PRKAG1 PSEN1 PSMB10 PSMB11 PSMB4 PTPRN PYCARD RAB3GAP1 RALA RASGEF1B RECK RMND5B RPL8 RXFP2 S100A13 SASH1 SEC23A SEC61G SEMA7A SENP1 SERINC2 SERPINA3 SERPINI1 SH2B1 SIAE SIRPB1 SLC12A5 SLC20A1 SLC22A12 SLC24A2 SLC24A4 SLC26A9 SLC31A1 SLC38A9 SLC66A3 SLIT2 SOCS5 SOX21 SPAG9 SPN SRFBP1 SSPN STARD7 STS SUB1 SYNJ1 TAF10 TBX20 TDRD1 TGS1 TMCC1 TMEM163 TMEM258 TNFRSF10A TNFRSF1A TOMM20 TP53BP2 TRAF6 TRAM2 TRIM52 TRIOBP TRMT9B TTK TULP3 UBE2D3 USP18 VPS13D WBP11 WDR59 WIPF2 XBP1 XCL1 YPEL2 YWHAG YWHAH ZBTB40 ZFYVE9 ZNRF1
Column: EMS117977-supplement-Supplementary_Data2.xlsx-6235_preselected_GeneSets-Unnamed_343
Caption: run the final BubbleMap analysis, we used a total of 24 selected gene sets (**Supplementary Data 2**)

Paper: PMC7610367 (part 18 of 42)
